Source: Rummagene, which extracts columns of genes from supplementary tables. Genes are given as human symbols even where the study used another organism, and not in the table's order.

Genes (5): C2, C3, C4A, C5, C6
Column: marinedrugs-23-00236.nxml-Table_2-ROESY

Paper: PMC12193806
